Gene lists read by software from the paper's tables and supplementary files (Rummagene). Names were converted to human gene symbols, whatever the organism studied; row order is not kept.

Genes (10): ADAM9 ADAM10 MT1G S100A12 SNCG S100A5 MDM2 F5 LOX COX19
Column: mmc1.docx-0-Gene; mmc1.docx-1-mRNA

Genes (133): ANG PAM SCO2 ACR PRNP CUTA ADAM9 COX6C S100A13 OR5AR1 COX6A1 PARK7 LOXL4 COX5B SNCB COXFA4 COMMD1 SLC31A1 ADAM10 MAPT SP1 COA6 LACC1 ATP13A2 COX6A2 DCT MT1HL1 ATP7A SLC31A2 CASP3 F8 LOXL3 P2RX4 COX7A2 ATOX1 LOXL1 PRND COX7A1 SNCA FOXO1 IL1A MDM2 F5 GPC1 HEPHL1 BACE1 COX17 COX4I1 MTF2 COX7B ATP7B COX10 RNF7 MT1X XAF1 STEAP2 MT1B MT1H AOC2 MT1F MT3 MT1A CCDC22 MT-CO1 JUN HEPH STEAP3 MT4 COX8A SOD3 SCO1 COX15 STEAP1 SNCG COXFA4L2 STEAP4 MT-CO3 COX4I2 MT-CYB SLC11A2 ARF1 AOC3 APP GSK3B MT-CO2 MMGT1 SURF1 FKBP4 SUMF1 MOXD1 CP XIAP APOA4 COX7B2 DBH APC FOXO3 SORD PIK3CA COX5A S100A5 BECN1 S100A12 ADAM17 CCND1 TYR MTF1 ALB COX7A2L SOD1 AOC1 NFE2L2 PTEN SNAI3 CYB5A MT1G COX7C ATP5F1D LOX COX8C CCS CUTC MT2A MT1E MAP1LC3A HAMP AKT1 COX6B1 COX19 COXFA4L3 LOXL2 TP53 COX11
Column: mmc2.xlsx-Appendix_A-Unnamed_1

Genes (13): LIPT1 DBT SLC31A1 PDHA1 MTF1 GLS DLD DLAT PDHB DLST CDKN2A FDX1 LIAS
Column: mmc2.xlsx-Appendix_C-Appendix_C_Five_programmed_cell_death_gene_sets

Genes (236): CLTRN GRIA3 CARS1 GSK3B MYCN TRIM21 KMT2D IL1B BACH1 YTHDC2 PTEN YAP1 NOX1 DPEP1 MAPK9 MMD TRIM46 BID EPAS1 SIRT1 MTDH LCE2C ULK2 GLS2 FOXO4 BAP1 TNFAIP3 TIMP1 HILPDA IFNA1 CD82 TTPA MFN2 GABARAPL1 FLT3 DUOX1 KDM6B AQP3 SLC11A2 ALOX15 BRD7 KDM5C PIEZO1 YY1AP1 PHF21A ATG4D WIPI2 PEX6 HDDC3 GABARAPL2 IFNA10 LPCAT3 CFL1 AEBP2 HIF1A TAFAZZIN SLC39A14 LIG3 ACSF2 DCAF7 COX4I2 EGFR CCDC6 IFNA13 TRIM26 MLLT1 ATG3 SNX5 SMPD1 ABCC1 ATP5MC3 ALOX5 ATG5 PEX3 ATF4 METTL14 AQP8 TSC1 PAQR3 MIB2 SELENOI ATM IFNA7 SMG9 SMAD7 ACVR1B DPP4 VDAC2 EGLN2 MAPK3 CIRBP USP7 TOR2A SLC7A11 LPIN1 SLC25A28 TBK1 TGFBR1 KLF2 PEX10 LIFR NDRG1 AGPS PEX2 DNAJB6 CS DDR2 CYP4F8 NR1D2 NCOA4 ALOX15B MAP3K11 TIMM9 CHP1 KDM5A FBXW7 IDH1 SNCA NR1D1 FAR1 IDO1 MDM2 MYB IFNA4 WIPI1 ACSL1 EMC2 MIB1 GOT1 MAPK8 ULK1 G6PD LGMN TP53 NOX4 MAPK14 PTPN6 ALOXE3 ALOX12B SLC38A1 PEBP1 MAPK1 FADS2 MTCH1 AQP5 WWTR1 CGAS PRKAA1 ATG16L1 TFRC STING1 PGRMC1 RPL8 CPEB1 EGR1 CHAC1 MIOX IFNA14 ZEB1 USP11 ELOVL5 IFNA8 GJA1 CTSB PIK3CA IFNA21 AGPAT3 ACSL4 KRAS IFNA16 CYBB HMGB1 NOX5 POM121L12 CYB5R1 KEAP1 TF DUOX2 ACADSB HRAS INTS2 IFNA6 GSTZ1 CDCA3 NOX3 PGD CDKN2A PPARG BRPF1 IL6 OSBPL9 TFR2 PHKG2 GPAT4 DLD SIRT3 POR HMOX1 IFNA2 SCP2 IFNG TLR4 MICU1 PEX12 MDM4 ATF3 BECN1 ELAVL1 ANO6 LYRM1 CDO1 IFNA5 QSOX1 TGFB1 MAP1LC3A SLC1A5 CYGB IREB2 ATG13 FADS1 AMN MAP3K14 IFNA17 NRAS ATG7 SLC39A7 PRKCA PRKAA2 ALOX12 SAT1 PANX1 ADAM23 LONP1 ACO1 SNX4 SOCS1
Column: mmc2.xlsx-Appendix_C-Unnamed_1

Genes (151): TUBB2B ATG7 TOMM40 TUBA3C CHMP4B CHMP2B PIK3C3 CSNK2A2 RRAGD RPS27A TUBB4A HSF1 NBR1 PEX5 TOMM7 MAP1LC3C WIPI2 CHMP7 ATG101 PRKAG3 PRKAB1 TOMM22 PRKAG1 ATG4D CHMP4A CSNK2B MTERF3 HSP90AB1 TSC1 TOMM6 MVB12B CHMP6 ULK1 WDR45 ATG9B LAMTOR2 CFTR ARL13B TUBB8 RRAGA LAMTOR4 CETN1 HSP90AA1 FUNDC1 USP30 LAMTOR5 TUBA3E PARK7 TOMM70 LAMTOR3 ATG16L1 PRKAA2 UBA52 LAMTOR1 UBE2V1 ATG4A ATM MVB12A DYNC1LI2 RRAGC RHEB DYNC1LI1 MTMR14 PIK3R4 PRKAA1 HBB IFT88 AMBRA1 TUBA1A MAP1LC3A PRKN UBB TOMM5 TSC2 BECN1 VIM MFN1 TUBB8B GABARAPL2 VDAC1 VPS37D TUBA3D TUBA1C VPS37B SQSTM1 UBAP1 WIPI1 RNASE1 WDR45B TUBA4B TUBB6 TUBAL3 HSPA8 ATG13 PLIN3 PINK1 GFAP PCNT GABARAPL1 RRAGB VCP RB1CC1 ATG4C DYNC1I2 TOMM20 TUBA8 EPAS1 DYNC1I1 EEF1A1 ATG3 TUBB1 VPS37C ATG12 ATG14 VPS37A MFN2 TUBB2A DYNC1H1 ATG5 DYNLL1 LAMP2 PRKAB2 UBE2N GABARAP MLST8 PLIN2 TUBA1B MTOR UVRAG SLC38A9 TUBB3 DYNLL2 PGAM5 CHMP3 TUBA4A TSG101 ATG10 MAP1LC3B ATG4B SRC CHMP2A ATG9A PRKAG2 CHMP4C RPTOR MTMR3 HDAC6 TUBB4B CSNK2A1 VPS28 UBC
Column: mmc2.xlsx-Appendix_C-Unnamed_2

Genes (179): UBB BMX HMGB2 PSMA4 PSMA7 TLR4 PAK2 TICAM2 ROCK1 PSMD12 YWHAZ UACA CYCS H1-1 STAT3 SFN PSME1 GSN SPTAN1 TJP1 PSMD8 TFDP1 STK24 PSME2 DAPK1 OCLN MAPK8 CLSPN TNFSF10 PSMB7 H1-0 TRAF2 CARD8 CASP6 DYNLL1 DAPK3 PSMD9 KPNA1 CDH1 GSDME YWHAG PSMD13 PSMB6 RPS27A PPP1R13B FNTA AKT1 CDKN2A PPP3R1 AKT3 YWHAH APIP PTK2 UNC5B CASP9 PSMB5 RIPK1 TNFRSF10A PSMB2 GSDMD SEM1 CASP3 DFFA PRKCQ BIRC2 BAK1 TP53 TJP2 STK26 PSMD6 LY96 KPNB1 PSMB8 DCC TFDP2 FAS OMA1 CFLAR UNC5A CASP7 DSG1 MAPT PSMA1 CASP8 PSMB3 BBC3 YWHAB PSMC6 APAF1 UBC PSMA6 DFFB YWHAQ PSMD10 BCL2 LMNB1 PRKCD PSMB4 AKT2 UBA52 CTNNB1 MAPK1 BCL2L11 PSMC1 PSMA5 BMF APPL1 PSMC3 GAS2 BID H1-2 H1-4 PSMB9 PSMD7 DNM1L PSMD2 C1QBP DSG2 CD14 PSMB11 PSMD14 BAX PLEC PSME3 PSMD1 H1-5 XIAP VIM BCAP31 SATB1 PSMA2 PSMC5 PSMD3 DYNLL2 ADD1 TP73 E2F1 PKP1 TRADD ACIN1 PSMA3 APC BAD PSMF1 GZMB DBNL NMT1 PSMA8 HMGB1 AVEN PSME4 MAGED1 DAPK2 MAPK3 H1-3 SEPTIN4 TP53BP2 FASLG PSMB1 LMNA PMAIP1 DSG3 PSMD11 OPA1 BCL2L1 PSMD4 PSMC4 TNFRSF10B ARHGAP10 TICAM1 FADD DSP YWHAE PSMB10 PSMD5 PSMC2 DIABLO TP63 PPP3CC
Column: mmc2.xlsx-Appendix_C-Unnamed_3

Genes (27): CHMP4C GSDME CASP1 ELANE IRF1 HMGB1 CYCS CHMP7 TP53 CHMP4A BAK1 GSDMD CASP5 IL1B IL1A CASP3 BAX GZMB IL18 CASP4 CHMP2A TP63 CHMP2B CHMP6 CHMP4B IRF2 CHMP3
Column: mmc2.xlsx-Appendix_C-Unnamed_4

Genes (23): MS4A1 FCRL2 CLEC9A MICAL3 BLK CR2 TNFRSF17 HLA-DOB CLEC17A CD79B CD27 ARHGAP25 SPIB GNG7 TCL1A ADAM28 CCL21 PNOC CD38 CD19 CD180 AKNA BACH2
Column: mmc2.xlsx-Appendix_D-Appendix_D_Twenty-three_immune_cell_infiltration_gene_sets

Genes (25): ITK EXO1 KIF11 IARS1 BIRC3 AIM2 DUSP2 ESCO2 RTKN2 KNTC1 ETS1 CCL5 CCNB1 PSAT1 CCL4 NUF2 CCL20 BRIP1 RGS1 CCR7 PRC1 SAMSN1 TRAT1 EXOC6 SELL
Column: mmc2.xlsx-Appendix_D-Unnamed_1

Genes (26): PIK3IP1 CD3G ZAP70 ADRM1 GZMH C1GALT1C1 CD3D CD37 AHSA1 CCT6B CSE1L MPZL1 LCK CD3E PTRH2 CD8A CD69 GZMA IL2RB GNLY GEMIN6 GZMK NKG7 CETN3 GPT2 TIMM13
Column: mmc2.xlsx-Appendix_D-Unnamed_2

Genes (35): TNFRSF6B SRA1 SPCS3 SIGLEC5 UBD HLA-DQA2 RAB1A XPO6 CLEC4C TREML4 CD302 C1QB BCL2L1 C1QC CD207 CAPG TNFSF14 SNURF SLA VNN2 NOS2 CCNA1 RHOA ATP5F1B CCL3L3 ATP5MG TREM1 SLC25A37 ABCD1 ACTR3 TREML1 ATP6V1A SLAMF9 TNFAIP2 CEACAM8
Column: mmc2.xlsx-Appendix_D-Unnamed_3

Genes (37): ENTPD5 DCAF12 FST CTSD CSF1 HDC CSTB HS3ST1 CTPS1 ABAT DYNLL1 HOXA1 CDHR1 KRT86 HEY1 EIF3M HS2ST1 CLIC2 SMCO4 GMPR ELMOD3 C5orf15 CYP27B1 GATA2 COX7A2L BCL11B CSNK2A2 CDH3 CREB3L4 NAA16 MYL6B TOGARAM2 METTL21A CSTA MLST8 HDGFL2 GPR137B
Column: mmc2.xlsx-Appendix_D-Unnamed_4

Genes (16): GPR65 RRP12 NR4A3 PKD2L2 DAPK2 IRAG2 DEPDC5 ADGRE3 PDE6C DACH1 GPR183 IL5RA FOSB ST3GAL6 GIPR P2RY14
Column: mmc2.xlsx-Appendix_D-Unnamed_5

Genes (30): RPS9 LCORL FABP1 C1orf54 MINPP1 LGALS1 MAPK7 CD209 MPL RPS24 KLRF1 LAMC1 KLHL7 CARD8 MFAP3L AQP9 ACP5 BTN3A2 FADD LMNB1 IL10RB CD36 CCL18 RPS7 DBNL CD33 CDK5 KRT80 FABP5 CCL13
Column: mmc2.xlsx-Appendix_D-Unnamed_6

Genes (18): TAGAP NCF1 FCRL3 CD22 RUBCN P2RY10 HDAC9 TXNIP CYBB FCRLA HLA-DQA1 HVCN1 FCRL5 FCRL1 NIBAN3 ZCCHC2 STAP1 SP100
Column: mmc2.xlsx-Appendix_D-Unnamed_7

Genes (17): RNASE3 FCN1 PILRA SLC6A4 PTGS2 HSPA6 ITGA9 CTSG S100A4 CPA3 ADAMTS3 CPM SIGLEC8 ARHGAP15 EGR3 FTL CMA1
Column: mmc2.xlsx-Appendix_D-Unnamed_8

Genes (20): MMP15 CFP HIVEP2 TMBIM6 PNPLA6 ATP6V1B2 CFL1 TEX264 CTBS MARCKSL1 UPK3A PQBP1 IKZF1 CD1D MBP ANXA5 ACTG1 ASGR2 ASGR1 DAZAP2
Column: mmc2.xlsx-Appendix_D-Unnamed_9

Genes (44): ICAM2 CD101 IL32 SPP1 FOSL1 CREB1 LAMP2 SDCBP ITIH2 KIR3DL1 KIR2DL3 KLRC1 TSLP MICB CCDC88A KIR2DL1 CNPY3 THBD CSF2 KIRREL3 VCAM1 CRTC2 FUT4 TREM2 ADGRE1 CRTC3 NFATC2IP LILRB5 SLC7A7 BTN2A2 KLRG1 HSPB6 PDPN HSPA4 YBX2 UBASH3A KIR3DL2 NCR1 CD109 KDM4C ISM2 KIR2DS4 CLEC1A CNPY4
Column: mmc2.xlsx-Appendix_D-Unnamed_10

Genes (33): FZR1 DLL4 FUT5 KANK2 DAXX FN1 LDB3 CDH2 ERBB3 CYTH1 F11R BST2 FCGR1A DPYD AXL CYRIA GBP3 CTSZ AKT3 CSF2RA CRTAM IGFBP5 CXCL1 FUCA1 GRB2 DGKH BCL2 GLS2 LST1 FSTL1 CDC5L FGF18 FASLG
Column: mmc2.xlsx-Appendix_D-Unnamed_11

Genes (36): SYNM SIGLEC9 CD83 PDCD1LG2 DPP4 PDCD6 SIGLEC7 IVNS1ABP CTSS NCR2 CD200 CEBPA TYRO3 CLEC4A PRDX1 NCAM1 ADA2 CSF1R GPR18 MICA CHST12 CLEC10A CD84 LRRC32 RAE1 KIR2DL2 RAET1E LGMN B3GAT1 CDK5R1 FGF2 MC5R NRP1 CLIC3 PDCD1 BCL6
Column: mmc2.xlsx-Appendix_D-Unnamed_12

Genes (76): CFHR3 CD96 MOCOS SELP FCGR2C MDH1 IRF1 SIT1 DLEU7 CD151 THUMPD2 ICAM3 SLC35B3 IL12A RETREG1 ITGB4 ALCAM GFPT2 TNFRSF1A HSD11B1 RGS16 P2RX5 COL5A3 BST1 CD68 CD48 FBXO30 TRAF1 DOC2B FURIN ADAM8 RYR1 RCSD1 F12 GATM CD59 SH3KBP1 HTR2B TLR8 HAVCR1 CD52 TBX21 CHRM3 ENC1 ZEB2 AHCYL2 CLEC7A IGF2 TIGIT MMD DUSP14 SAV1 MAN1B1 EMP1 COL23A1 SELE BBS12 HUNK B3GALNT1 GPR25 METRNL CD70 SIGLEC10 CD6 COL4A4 GREM2 CD47 DAB1 SKAP1 TRAF3IP2 CD7 GAB3 CALD1 CD53 STAC LTC4S
Column: mmc2.xlsx-Appendix_D-Unnamed_13

Genes (27): IL17A CAMTA1 C2CD4B CD40 IL17F PTGDR2 LONRF3 DRC2 C2CD4A IL17RC ABCA1 IL17RE IL23A ILDR1 CA2 ADAMTS12 SH2D6 B3GALT2 TNIP2 ANKRD22 CEACAM3 IL17C IL17RA ABCB1 CCR9 IFT80 ANK1
Column: mmc2.xlsx-Appendix_D-Unnamed_14

Genes (29): DLC1 OSBPL1A LAMP3 LAIR2 CXCR6 RNF125 GNAI1 PDE4B PLA2G4A GATA3 GSTA4 BIRC5 RBMS3 DNAJC12 ASB2 DAPK1 HELLS DHFR PHLDA1 CDC25C EVI5 CENPF RAB27B CDC7 IL26 TMPRSS3 NRP2 CSRP2 DUSP6
Column: mmc2.xlsx-Appendix_D-Unnamed_15

Genes (20): LRRC42 CLEC5A STAB1 CD72 MRC1 MS4A6A ITGA4 PLEK MNDA MMP12 FOXP3 CCL3L1 LRP1 LIPA PELO PRSS23 MARCO ST8SIA4 PTGIR L1CAM
Column: mmc2.xlsx-Appendix_D-Unnamed_16

Genes (20): PARVG GPSM3 FCGR2A FERMT3 ITGAL S100A8 IL18BP S100A9 PSAP ITGAM CCR2 FCGR2B FCGR3A CD14 PTGER2 CD2 PTGES2 IL4R CXCR4 CD86
Column: mmc2.xlsx-Appendix_D-Unnamed_17

Genes (17): FFAR2 INKA2 S100A12 STEAP4 CXCR1 HAL CHST15 TNFRSF10C CASP5 MMP25 BTNL8 MGAM APOBEC3A CDA CXCR2 CREB5 MAK
Column: mmc2.xlsx-Appendix_D-Unnamed_18

Genes (23): RAB38 RRAGD AMT ALDH3A2 ALDH9A1 ATP5F1A INPP5F ATIC ALDH1A2 PLAU ARL1 CSF3R AMPD2 AHCYL1 ACADM C1orf162 RDX CLTB ALOX15 SLC18A2 TACSTD2 LILRA5 CAPZA1
Column: mmc2.xlsx-Appendix_D-Unnamed_19

Genes (33): CRYBB1 EIF1 CCL26 RNASE2 GASK1B HRH1 CNR2 C5AR2 AIF1 CD300LB SLC15A3 MS4A2 WNT5B NPL CNR1 BASP1 HK3 CCL14 CD4 EIF4A1 NME8 FRMD4A VNN1 IGSF6 FPR2 FPR1 FES FZD2 FRAT2 CCL23 CCL1 HNMT GPR27
Column: mmc2.xlsx-Appendix_D-Unnamed_20

Genes (16): CYP27A1 KIR2DS5 PSMC4 DYRK2 PORCN IL21R AKR7A3 NOTCH3 DDX55 HLA-E KIR2DS1 RPL37A GRIN1 UPP1 GPRC5C KIR2DS2
Column: mmc2.xlsx-Appendix_D-Unnamed_21

Genes (32): DDX17 PHRF1 ITGA2B IDH3A DAB2 ABTB1 EMP3 CBX6 ENG TMED2 RALB HIGD1A KRT23 NUCB2 IGF1 SIRPA RNF141 GPX1 OFD1 CD300LF SERTAD2 FCAR OGT IL3RA MAGED1 PROK2 GABARAP KLHL21 SEC14L1 RETNLB MSRB1 PDIA4
Column: mmc2.xlsx-Appendix_D-Unnamed_22

Genes (5): NECTIN3 VSIR PDCD1LG2 LGALS9 CD274
Column: mmc2.xlsx-Appendix_E-Appendix_E_Fifteen_immune_function_gene_sets

Genes (11): TNFSF4 CD40 TNFSF8 CD70 TNFSF18 SLAMF1 TNFSF9 ICOSLG TNFSF14 CD58 TNFSF15
Column: mmc2.xlsx-Appendix_E-Unnamed_1

Genes (252): IFNA16 CCL27 TNFRSF11B CCL21 CCL26 IL1A CXCL10 IL4 IL2RG CXCL16 IL12A CCL24 IFNA21 CXCL3 IFNE IFNA7 IL1RAP CCL16 IL12B IFNA13 TNFRSF11A CXCL14 BMP7 CSF2RA IL36G TNFSF14 CXCL13 IL4I1 IL10RA IL25 IFNAR1 IL21 TNFAIP8 IL20RA IL3 IL3RA IFNK CXCR5 CXCL8 BMPR1B IFNA17 CSF1 TIPE3 TNFSF9 IL1R1 CCL14 BMP8B IL21R XCL2 CSF3 IL22RA2 TIPE1 BMP3 CXCL12 CCR3 TNFRSF10B TNFRSF1A IFNA5 IL23A IL17RD CCL3 IL33R TGFB1 IL37 CCL4 IL34 TNFRSF10C CXCR1 IFNA1 IL18R1 CCR6 IL5 IL31RA CXCL5 CCL4L1 CCR2 CXCL9 CSF2 IL7R TNFRSF14 TNFSF12-TNFSF13 TNFAIP3 IFNW1 IL10RB TGFB3 IL17C BMPR1A NOCT CCL23 BMP2K TIPE2 TNFRSF12A BMPR2 IL10 CSF1R IL26 BMP2 IL17RA ILKAP BMP4 IL4R CCL11 IFNA10 IL17D CCL3L1 BMP15 HACL2 TNFRSF13B IL6 TNFRSF10D TNFRSF9 EPOR IL7 IL1B CCL22 TGFB1I1 IL2RB IL18BP CXCR2 CCR1 TNFAIP1 IL2 BMP10 CCL18 CCL5 CCRL2 IL13RA2 TGFB2 CCR9 TNFRSF25 IL38 CXCR6 IL32 IL27 EPO IL33 TNFRSF6B CXCL1 CCL28 IL6R TNFSF10 IL1RAPL1 CXCR4 ILDR1 IL22 XCL1 BMP6 IL17RC IL17REL TNFRSF8 IFNA8 IFNA2 BMPER CCL2 IL36A IL16 ILDR2 CXCL6 IL36RN IL17RB CCL25 IFNL3 IL12RB2 CSF2RB CSF3R TNFSF13B CCR7 IL1R2 TGFA IL13RA1 IL19 CCL20 CXCR3 CX3CR1 CCL3L3 TGFBR2 IL1RAPL2 CCL17 IL36B TNF TNFRSF18 CCR4 IL11RA BMP8A CXCL2 IL18 ILK TNFAIP6 IFNL1 IFNA14 TNFRSF1B TGFBI IL12RB1 IFNG CX3CL1 TNFRSF10A IL15 IL11 ILF2 IL6ST IL20 TNFRSF19 TNFSF11 BMP5 IL23R TGFBRAP1 CCR5 BMP1 CCL13 IL36R TNFSF18 TNFSF12 CCL15 IL17F CXCL11 IFNL2 IFNLR1 TGFBR1 IFNB1 CXCL17 IFNAR2 IFNGR2 TNFSF13 IL13 IL9R TPO IL15RA IL5RA IL2RA TNFRSF4 IL17B CCR10 TGFBR3 CCL8 TNFRSF13C CCL1 CCL7 IL18RAP ILF3 IL22RA1 TNFSF4 TNFRSF17 TNFRSF21 IFNA4 TNFSF8 IL17RE CCR8 IL27RA IL24 IL1RN IL20RB IFNGR1
Column: mmc2.xlsx-Appendix_E-Unnamed_2

Genes (47): BTNL2 CD70 CD244 VTCN1 TNFSF9 TIGIT CD80 TNFRSF4 TNFSF4 CD86 CD160 ICOS CD274 ADORA2A HHLA2 LAG3 HAVCR2 CD200R1 CD276 CD200 CTLA4 LGALS9 CD27 TMIGD2 TNFSF14 VSIR TNFRSF25 TNFRSF9 CD40LG IDO1 CD44 CD48 LAIR1 CD40 CD28 TNFRSF14 PDCD1LG2 TNFSF18 ICOSLG BTLA PDCD1 TNFRSF18 KIR3DL1 IDO2 TNFSF15 NRP1 TNFRSF8
Column: mmc2.xlsx-Appendix_E-Unnamed_3

Genes (20): HLA-G HLA-DRA HLA-DQB2 HLA-A HLA-DMB HFE HLA-DOA HLA-DQB1 HLA-DPB1 HLA-E HLA-F HLA-DQA1 HLA-DOB HLA-B HLA-DRB5 HLA-DRB1 HLA-C HLA-DMA HLA-DQA2 HLA-DPA1
Column: mmc2.xlsx-Appendix_E-Unnamed_5

Genes (15): IL12B STAT1 CD19 GZMB GNLY IL12A CD8B CXCL10 CCL5 TBX21 IRF1 CXCL9 CXCL13 PRF1 IFNG
Column: mmc2.xlsx-Appendix_E-Unnamed_6

Genes (40): CXCL9 REL TLR2 IFIT1 IL1RN ANXA1 SCARB1 IFITM3 ISG15 IFIT2 CCND1 BST2 PTGES CD276 PLA2G2D LGMN PLA2G2A RETNLB CD44 IL33 BLNK HMOX1 IFIT3 OAS1 MMP7 TIRAP PLAT AIM2 ICAM1 NOX1 PPARG ITGA2 PLAUR MX2 OAS3 TNFRSF12A CD14 OAS2 CXCL10 MX1
Column: mmc2.xlsx-Appendix_E-Unnamed_8

Genes (10): HAVCR2 CD160 TIGIT VSIR BTLA LAIR1 CTLA4 CD244 LAG3 CD274
Column: mmc2.xlsx-Appendix_E-Unnamed_9

Genes (13): CD40LG CD2 ICOS SLAMF1 CD27 TNFSF14 CD28 TNFRSF8 TNFRSF25 CD226 TNFRSF4 TNFRSF18 TNFRSF9
Column: mmc2.xlsx-Appendix_E-Unnamed_10

Genes (10): RSAD2 MX1 TNFSF10 IRF7 IFIT1 IFIT2 ISG20 IFIT3 DDX4 MX2
Column: mmc2.xlsx-Appendix_E-Unnamed_11

Genes (8): ADAM9 S100A12 MT1G MDM2 COX19 LOX F5 S100A5
Column: mmc2.xlsx-Appendix_F-Appendix_F_Potential_drugs_targeting_11_DEGs-CMRPS

Paper: PMC11106529
